Paper: PMC12468721
Gene lists read by software from the paper's tables and supplementary files (Rummagene). Names were converted to human gene symbols, whatever the organism studied; row order is not kept.

Column: cimb-47-00783.nxml-Table_3-Targets
Genes (10): APP, NR3C1, MAPK14, PIK3CA, SRC, MAPK1, EGFR, PTGS2, MAPK8, JUN
